Paper: PMC3927127
Gene lists read by software from the paper's tables and supplementary files (Rummagene). Names were converted to human gene symbols, whatever the organism studied; row order is not kept.

Column: fimmu-05-00065.nxml--Cytokine
Caption: The molecular revolution of the **1**  Contribution of different cytokines to the in vitro behavior of human B cellsCD40LIL-2IL-4IL-6IL-10IL-12IL-13IL-15IL-21IFNα, IFNγTNFαBAFF/APRILTGFβ
Genes (7): CD40LG IL10 IL13 IL15 IL2 IL4 IL6
